Paper: PMC3392793
Source: Rummagene, which extracts columns of genes from supplementary tables. Genes are given as human symbols even where the study used another organism, and not in the table's order.

Column: ar3555.nxml--Cytokine
Caption: much higher in OA synovial fluids than in OA sera (Figure 1 and Table **5**)  Absolute and relative cytokine levels in healthy and OA serum, and in OA synovial fluidIL-6IL-1βTNFVEGFMCP-1IP-10MIG
Genes (6): CCL2 CXCL10 CXCL9 IL6 TNF VEGFA
